Gene lists read by software from the paper's tables and supplementary files (Rummagene). Names were converted to human gene symbols, whatever the organism studied; row order is not kept.

Genes (1122): PON1, LTK, PRCP, PTPRG, ITGAL, MELK, HAO1, SRC, HDAC3, CREBBP, PREP, ERBB2, CALM1, FABP2, TACR2, FLT1, CTRC, KMT2A, CYP1B1, IGFBP5, KDR, PTPN13, EPHA2, PSMB5, GAK, UTS2R, MAPK1, OPRK1, CA1, TRPV1, PPARD, GABRA5, TAAR1, MCHR1, SIRT3, KCNMA1, RELA, CDC25B, CTSD, ZAP70, KCNK3, SLC8B1, DYRK1A, SLC5A1, POLL, GSTK1, PIK3CD, SLC6A13, PTGES, ASIC3, JAK3, F2, LTB4R, MB, CYP2C19, PRKACA, NEU2, UPP1, KCNN3, GRK3, MGLL, ATP12A, OGA, KDM2A, PTPN11, SELL, RARA, HDAC4, CSNK1A1, SSTR3, CISD1, POLD1, NPC1L1, PTGS2, DUSP1, STK16, MTHFD2, ITPR1, DDO, PRMT7, TAS2R31, ST14, NRP1, GBA1, P4HA1, PLA2G2D, TGFBR2, FAP, NR1H4, GYS1, F3, KDM3A, THRA, SLC19A1, NADK, RARB, HK2, LGALS4, LGALS3, SLC5A2, TOP1, DNM2, NR1I3, DRD2, GLP1R, KDM4D, PDK1, STK17B, SBK1, FHIT, FKBP1A, STAT3, CD81, MMP7, KMT5A, GRIK1, ADAMTS4, PRKCH, FLT3, ALDH5A1, CDK7, PI4KB, INSR, MAOB, PYGL, CETP, KDM5B, CYP2C9, CA9, HPGDS, PTGER2, ENPP2, TNNI3K, ATM, CDK1, ADRB3, NUAK1, EPHB2, PTK2B, CYP24A1, TYK2, AURKC, CNR1, HMGCR, AKR1C2, AMPD3, SETD2, CHEK2, GRK7, PLK4, RPS6KA4, PNP, ACE2, PRF1, TXN, METAP1, NFKB1, TPO, QTRT1, GBA2, SLC18A3, ALB, CCR5, SLC1A3, ADRA2B, DNMT3A, CASP9, SOAT1, TNKS2, RXRG, ITGB1, MMP16, NAMPT, USP10, CPB2, CYP26B1, PDCD4, YARS1, SLC6A1, CACNA2D1, MTOR, PLAUR, PRKCZ, HMOX1, NCSTN, MAPK11, CSNK1G1, EPHB4, P4HTM, NEK7, FABP5, DRD1, CCNA2, CACNA1B, AGPAT2, SIRT2, MAPK9, KDM4C, SLC29A1, ADRA1B, EPHA1, ADK, SRD5A1, LIPG, EGLN3, DPP4, NEK6, RET, EGLN1, LDHB, ESR2, GART, PIK3C2G, KDM6B, PCSK7, CTSF, FDPS, IRAK4, PLG, P2RY12, CCR8, MINK1, FFAR4, RPS6KA5, GPR88, PRKCE, TYRO3, ABCB1, GABRA3, ADORA3, TEK, PTGFR, CCND1, KCNA3, EHMT1, NEU3, CTSL, GDA, CTSK, BAZ2B, HTR1A, LYN, GPR119, AKR1C1, LNPEP, RBP4, SAE1, HIPK2, TNKS, GPR84, F5, EP300, FES, VCP, EGFR, VEGFA, GABRA2, PRKCD, HTR1B, HSPA1A, PIK3CA, ADORA2B, SCARB1, HTR7, NR3C2, PMM2, CDC45, REN, ALOX5AP, CPA3, LRRK2, CYP2B6, PTPN2, PTPN22, ASAH1, IARS1, HTT, PARP1, NOD1, AGTR1, PRKCQ, PPARA, PARP10, PLA2G5, ASF1A, PDE4C, CSNK1D, EHMT2, SLC28A3, FUCA1, EIF4E, KDM4E, FABP4, CPT1B, PAM, MMP12, OXER1, TSPO, GLRA1, NEK2, CASP8, SLC5A11, FFAR1, HCRTR1, DAPK2, SLK, GPR18, CTSH, GAA, FOLR1, PDE3A, FPGS, BRAF, SLC5A7, ADH7, CHRM3, TLR8, SPHK1, PTK2, CRHR1, NAT1, NAALAD2, CYP2A6, IKBKE, TOP2A, SMYD2, ADH1A, SELP, CSNK2A2, STS, USP13, FABP3, HRH2, MDM4, CLK2, MAPK3, HSD17B1, HPRT1, MKNK1, ITK, F2RL3, EZH2, HDAC8, PSENEN, NEU4, WNT3A, MTNR1A, CYP51A1, KCNJ11, DHFR, GLI1, CAMK1D, MPO, CNR2, HTR3A, ACACA, PPP5C, SNCA, AHCYL1, MAP3K14, GNPAT, ADAMTS5, WEE1, POLG, GRIA4, EDNRB, DUSP3, TBK1, PLK1, LTA4H, PORCN, S1PR5, ABL1, HSPA8, BBOX1, P2RX7, PGGT1B, SCN9A, GRIA2, EPHA4, CHUK, HTR6, GLI2, CACNA1C, JUN, CCKBR, PTGER4, LIMK1, GRM4, BLK, DHODH, RNPEP, HDAC11, CA4, PTAFR, EPHB1, ALDH2, APP, HEXB, PSEN2, CHRM5, TLR9, KMO, IL6, CTBP2, IGF1R, FABP1, P2RY2, GGH, PLA2G2A, RORA, ENPEP, CYP1A1, LCK, CASP2, TNFRSF1A, LGALS8, CTSG, GSTP1, AAK1, MPI, CDK4, POLM, CHRM2, TRPV4, PAK1, CDK6, CALCA, EIF4H, PRMT1, PDE4A, SHBG, PABPC1, FADS1, EPHA5, DPYD, SCD, SORT1, OPRL1, GAPDH, ABCG2, PRKCB, SLC28A2, CYP11B2, TK1, DNMT3B, TUBB3, PDGFRB, FCER2, CASP1, LGALS1, KDM5A, PLAU, ANPEP, PANK3, RORC, PIM1, CARM1, CASP4, SUV39H1, CYP19A1, JMJD1C, AMD1, ERCC5, PTPRF, CYP17A1, F10, KIF11, ERBB4, ACP1, SGK1, HTR2A, MAP2K1, OXTR, FOLR2, HRH4, PRSS3, YES1, PLA2G4B, PTPN7, HIPK3, PHOSPHO1, PPARG, CDA, CCNT1, DUT, LAP3, CPA1, AHCY, HDAC10, CHRNA3, ACHE, NR3C1, ADRA2C, KCNK2, IDO1, TKT, GSK3B, GABBR2, HRAS, AKR1B10, GSR, CASR, AHR, PEPD, FLT4, ACACB, PLAA, MAST3, TYMP, TRPC3, NR1H3, SQLE, SHH, GC, KCNA5, PDE1B, SLC10A2, MEN1, MAP3K20, MAPK8, F11, TACR3, TDP2, CD38, MDM2, POLB, CDC7, CAMK2D, ADCY1, RB1, CCNC, MMP14, UGT2B7, CAMKK2, AVPR1A, KCNJ6, CCND3, TDP1, NOS2, PTP4A3, SIGMAR1, MMP1, SLC2A1, PPOX, DBH, CHRM1, SORD, ESR1, GRM1, TRPA1, DRD4, CXCL8, RPA1, NPY1R, APH1A, CAMKK1, LIPA, PDE2A, BACE1, ICMT, RAF1, CA5B, MAP2K3, BRD3, ADA, KLKB1, GABRG2, FUT7, MMP9, CYP26A1, PDE5A, TGM2, HDAC6, MALT1, ACE, SCN5A, FASN, SOAT2, PDGFRA, CA12, ROCK2, MAN1B1, CDK5, CYP3A4, RPS6KA6, CSNK1G3, RPS6KA2, PDE10A, CMA1, MAPK7, HCAR2, CA14, EPHA7, AKT1, MGAM, MTAP, MAOA, MAPK14, PFKFB4, GRM6, KCNH2, GALR3, HSP90AA1, CTSC, AMPD2, ABAT, AMY2A, TLR4, PPM1B, HDAC5, CYP11B1, MKNK2, CHRNB1, ELANE, APEX1, GRIN2B, CASP3, MYLK, SLC46A1, CPB1, HSP90AB1, CTSS, CAPN2, KEAP1, SLC6A12, SCN10A, MGMT, CCR9, FAAH, EGLN2, GRM8, PTGIR, MAP2, MPEG1, ADRA2A, LIPC, KDM1A, LIMK2, GRB2, CASP6, LSS, KISS1R, BDKRB2, AURKB, BCAT2, MME, GSTM1, CAMK2A, CES2, PGK1, PGF, GUSB, G6PD, HASPIN, UCHL1, KCNJ5, KDM4A, PTGDR, NR4A1, ATP4B, TREH, ALDH1A1, FTO, KDM5C, KAT2B, PTGDR2, BRS3, LGALS9, CCR1, SLC1A2, PDE11A, ADCY10, HPSE, PIK3R1, PIK3CB, PIP4K2C, CTNNB1, HTR5A, ALK, FGR, SMO, PRSS1, GPR39, GABRB3, IRAK1, GRK1, UGCG, SETD7, MMP8, MAP3K5, BCL2, NIM1K, STK33, CHRNB4, SLC6A3, PIM2, PIK3CG, P2RY11, TMPRSS11D, IMPDH2, DYRK4, NOS1, MTR, DBF4, SLC16A3, ADAM17, PTPRC, BCL2A1, RORB, LHCGR, SLC27A4, MAN2A1, NGFR, SF3B3, CDK2, GRIK3, ERAP2, CDC25C, PKN1, ECE2, HAAO, MPG, DHCR7, STK3, DRD5, TP53, TUBB1, HSD17B3, SLC13A5, GPBAR1, METAP2, FYN, OPRD1, ALPL, NR1I2, KDM4B, EPHA3, RPS6KA3, MYLK2, GPR17, SI, PYGM, MMP10, S1PR3, PHF8, DNPH1, HDAC1, ADRA1A, AKR1C3, COMT, MAP3K7, GCK, RPS6KB2, RXRB, TBXA2R, NMBR, P2RY1, FGF2, ALOX15, IKBKB, NT5E, P2RY4, MDH2, HEXA, SLC6A5, SMG1, HCK, GPR35, CFTR, CYSLTR1, CDK8, GABRR1, PPP1CC, TARS1, BRD9, POLA1, CLK4, CAD, MTNR1B, ALPG, PDE7A, MAPT, HTR1D, FEN1, TACR1, JAK1, CSNK1G2, BRD1, DNM1, BACE2, P2RY6, SLC16A1, CAMK2G, AURKA, CXCR2, MAP4K4, F13A1, F9, PLA2G4C, PTK6, TRPC6, APH1B, CCNB2, GABBR1, HSF1, MC1R, PDE4B, MAG, AOC3, GLRA2, HTR2B, TGFBR1, NISCH, PTPN1, EZH1, PTPN6, PDE9A, QDPR, CEL, AKR1A1, DGAT1, CHRM4, PSMB8, PDPK1, CCNE2, CCR4, IL2, WDR5, BAD, KCNN4, POLH, S1PR2, FNTA, MAPKAPK2, PRKD1, TBXAS1, FBP1, YWHAG, RIPK2, LGALS7, HCAR3, DAPK1, ADH1C, ITGAV, TYMS, SLC37A4, ADRB1, HSD11B2, RXRA, DYRK1B, PRKCA, EPHB3, TMIGD3, CASP7, TTK, ADH4, TMPRSS15, PIM3, CBR1, QPCT, SLC22A12, CDK9, NTRK1, MERTK, PPP2CA, SIRT1, AKR1B1, GSK3A, EDNRA, KCNK9, HDAC7, ABL2, ALOX12, NOTUM, PTPRB, TTL, LIPE, CA13, FDFT1, EPAS1, IL1B, MET, ADRB2, RGS4, PFKFB3, RAPGEF4, GCGR, ADRA1D, ESRRG, ROCK1, ERN1, HIF1AN, PIN1, PTGS1, OPRM1, CDC25A, AKT2, PDE1C, GRK6, GRK5, TPMT, EPHX1, DAO, SLC5A4, LIG1, CES1, L3MBTL3, RCE1, ACLY, HPGD, MIF, CIT, AKR1C4, GPR55, TDO2, CPN1, HSD17B2, LDHA, PSEN1, NPY5R, BCL2L1, RNASEH1, CA5A, PDE8B, DMPK, SPHK2, GRM2, CTRB1, NOS3, CTSB, DRD3, C1R, ABCC1, PAH, DCK, DOT1L, IDH1, CA6, SREBF2, TTR, MLYCD, HSPA5, CCR3, CA2, PRMT3, CXCR1, STK10, AVPR2, KCNN1, PLA2G6, CDK3, VCAM1, SELE, ECE1, MCL1, CHRNA4, CAMK2B, NEK1, SLC6A9, ATIC, SLC9A1, IMPDH1, PGR, GLB1, EIF2AK2, PLA2G4A, NR1H2, ALOX5, RPS6KB1, SLC8A1, BRD4, RARG, STK26, XDH, AR, BRD2, SLC6A11, MMP3, F2R, FGFR1, CYP1A2, TYR, SRM, FOLH1, CXCR3, ACP3, PTGER3, MAPK10, SLC6A4, HLCS, CLK3, GRIK2, ADORA1, MANBA, SYK, PPP1CA, PRKD2, PLA2G1B, ALDH3A1, GPR52, CFD, SETDB1, VDR, PDE1A, DNMT1, HUNK, GLUL, GSTM2, PTGER1, SLC22A6, PARP2, ABCC9, ADORA2A, THRB, CDK5R1, BRPF1, GLO1, PDE7B, DYRK2, PNMT, AXL, CA7, GSTA1, MYO3A, ADCY5, RASGRP3, DAPK3, CAPN1, IGFBP3, DYRK3, PLK3, PRKCG, PYGB, HIPK4, GABRA6, C5AR1, PDE3B, MMP13, ILK, CPT1A, S1PR4, HDAC2, HRH3, SRD5A2, EPHA8, CTSV, GRM3, ASNS, MAP3K8, PRKD3, CLK1, NOX4, KAT5, HIF1A, CCNB1, SCN2A, P2RX3, DCTPP1, PLA2G7, HK1, KCNE1, CSF1R, NAAA, KIT, ICAM1, GRM5, SCD5, CYP2D6, MSR1, ACVRL1, CHRNA7, SERPINA6, CSNK1E, HTR2C, DTYMK, INMT, HCRTR2, HRH1, PSMB1, KCNN2, SLC7A11, RGS8, ADH1B, HSD11B1, PDE4D, KCNQ1, NMUR2, CHEK1, RPS6KA1, MC4R, S1PR1, CCNB3, NFE2L2, PRKDC, CA3, SLC6A2, NUDT1, PTGES2, GRK2, MAP2K2, MMP2, HIPK1, SERPINE1, TRPM8, GABRA1, JAK2, PHKG2, TERT, POLK, CCR2, TNF, EPHX2, MC5R, XPO1, SLC18A2, CSNK2A1, BCHE, NQO2, NQO1, TRPV3, UQCRB
Column: 12672_2025_2619_MOESM1_ESM.xlsx-靶点-node2; 12672_2025_2619_MOESM1_ESM.xlsx-网络拓扑学-name; 12672_2025_2619_MOESM1_ESM.xlsx-网络拓扑学-shared_name

Genes (1121): PTK2, SLC5A1, PPARG, AHR, NAAA, PDE7A, S1PR2, XDH, UGT2B7, HTR1D, MYLK2, DUSP1, SLC6A5, TACR1, TTK, EPHX1, PTGES2, TTR, KCNMA1, FFAR4, SLC6A1, PPP5C, KEAP1, ERBB2, ADRA2A, MAP2K1, AVPR1A, THRA, CSNK1E, PLK4, CPA3, CASP8, ASIC3, GSTK1, ADORA3, HAAO, PFKFB4, MMP10, GABRB3, PIK3CB, SUV39H1, CYSLTR1, PLAUR, CASP1, PSMB5, MAOB, SRM, TARS1, CHEK1, PRKCZ, CA12, DNMT1, ADORA2B, GLO1, TUBB1, SI, RARA, PRKCE, ACVRL1, LIPE, MAP4K4, HTR3A, UQCRB, IARS1, KDM5B, FBP1, PTPRG, MC5R, VDR, ADH1C, PSMB8, CSNK2A1, PCSK7, CLK3, TRPV4, WDR5, IKBKE, DHODH, SIRT2, EPHA2, CA4, SORT1, CTSF, DDO, CASP2, AURKA, ABCB1, MTNR1B, GRIA2, BACE1, GRK3, MPO, CHRM4, F5, ASAH1, TYRO3, ICAM1, SCN10A, PSENEN, CLK2, HIPK3, ATM, DHFR, CTBP2, FAAH, PRSS3, CAMK2B, TYMS, ECE2, TRPV1, CDK5, SGK1, MDM4, CFTR, CCNC, PTPN11, SCN5A, MAP2K3, PIK3CG, PTGER2, PLAU, AXL, CALCA, MGMT, NQO2, GABRA6, ERCC5, DPP4, CHRM5, FHIT, MAP2, PIK3R1, CDK8, CCR4, COMT, USP10, PPP1CA, MMP7, NR3C1, MDM2, AMPD2, ITGAV, HSPA5, OXTR, RNASEH1, APH1B, CCR1, CAMKK1, MAPK1, ST14, TUBB3, DOT1L, FABP2, CDC25B, MAPK7, SSTR3, RPS6KA3, FASN, KIT, ATP4B, TOP1, LDHA, SLC6A4, UCHL1, MAPK14, CYP19A1, TMPRSS15, ITPR1, NOD1, LTA4H, INSR, SLC1A2, ERN1, PKN1, ECE1, TBXAS1, FPGS, GAK, STK3, PAM, HCK, AMD1, CASP3, AKR1A1, HRH4, AMPD3, HRH2, AURKC, NUAK1, KCNA3, MAN1B1, ITGAL, CAMKK2, KMO, HUNK, RAPGEF4, SLC5A11, GRM8, ALOX5, IMPDH1, RXRA, SOAT2, NISCH, TNKS2, CTSK, NR1I2, GPR55, PLAA, CHRNB4, LTK, MAPK9, ZAP70, CASP7, FOLR2, EZH1, CCR9, GRIK3, GRK7, BDKRB2, CAMK2D, CTSC, NOS1, ADCY10, SLC6A12, ERAP2, EZH2, GRM2, CAMK1D, MAPK8, PTPN1, MYLK, METAP1, NAALAD2, FADS1, STK16, HRH1, GYS1, CA2, EDNRB, ADAMTS4, RIPK2, HMGCR, SETDB1, PDE2A, PGK1, GABRG2, PYGL, CTNNB1, PNMT, DGAT1, CHRM1, SLC1A3, MIF, DYRK4, MMP16, PDGFRA, ABCC1, CPN1, HDAC2, GLI2, ANPEP, KDM2A, ESR1, P2RY2, MAP3K8, AKR1B10, ATP12A, MAP3K5, PLA2G1B, DNMT3A, MAPKAPK2, CDC45, NFKB1, CLK4, PTPRB, SLC5A7, PDE3B, GPR18, SETD7, PIP4K2C, RPS6KA1, TNFRSF1A, TLR8, AKR1C4, S1PR3, QTRT1, PLA2G4A, VEGFA, NPY1R, TGFBR1, KCNH2, P2RY12, KDR, PPARA, PDE5A, NEK6, DUT, PDK1, KDM1A, GABRA3, CRHR1, GRM6, DYRK1A, GPR17, PRKCH, NRP1, G6PD, PTK2B, USP13, ATIC, UGCG, HSP90AA1, CACNA1B, EIF4E, TMPRSS11D, TKT, MAST3, HDAC11, PRMT7, SIRT3, EPHB2, MINK1, HIPK1, CA5B, HEXB, NGFR, S1PR4, FLT1, STK33, PEPD, RELA, APH1A, TK1, HK2, CYP51A1, HTR2A, CDK1, GRK6, PMM2, OGA, GLI1, NT5E, GABBR2, TRPV3, DAPK1, CYP26B1, ABAT, TAAR1, GAPDH, PDE11A, GRIN2B, LGALS3, HTR1B, KCNN1, CDK2, PTGIR, P4HA1, GALR3, CHRNB1, FDPS, PTGER1, GABBR1, FKBP1A, OPRD1, MGLL, HIF1A, IRAK4, HIF1AN, ACACB, TXN, BAZ2B, RBP4, RB1, SLC46A1, TYMP, CHUK, EHMT2, GABRA1, EHMT1, CALM1, APP, SOAT1, EPHA8, NADK, LIMK2, CTSL, MAOA, THRB, MMP9, AMY2A, EPHB4, CES1, HRH3, MERTK, PRKDC, S1PR5, SLC22A6, SRC, PARP1, MGAM, GRM4, ASNS, PDE4A, DCK, PTAFR, PRKD3, CA3, MTNR1A, CPT1A, HASPIN, ADRA1B, MDH2, NR1I3, GPR88, ROCK2, FOLR1, PAK1, DRD5, CDC25A, SRD5A1, FUCA1, CSNK1G1, RGS4, LGALS4, AR, PHF8, DMPK, PANK3, TP53, RORB, GLRA2, MTR, HCAR2, GNPAT, IDH1, EIF4H, GRIK2, GRK5, OPRK1, CTSV, IL6, CHRNA4, GRIK1, AGPAT2, NTRK1, SLC7A11, TERT, PRCP, PLG, CYP17A1, LSS, IKBKB, FLT4, PTP4A3, SLC5A2, EPHA7, MAPT, SELE, LDHB, GRM1, SLC16A1, TBXA2R, LGALS7, PSEN1, POLD1, EGLN3, PIK3CA, PDE10A, FGFR1, ESR2, RPS6KA5, PON1, RGS8, CSNK1D, TPO, CXCR2, LRRK2, CHRNA7, EIF2AK2, NOS3, KCNJ11, SLC6A11, KDM5A, HPGDS, ABL1, PLA2G5, AURKB, DBF4, KDM4B, IGFBP3, GSTM1, OXER1, CCNT1, F2RL3, CPB1, P2RY4, PPM1B, PTPRF, GSR, HSPA8, SRD5A2, RAF1, PDE3A, PDE8B, ITGB1, VCAM1, CYP2C19, CCNB1, CDK6, AKT2, ENPP2, NQO1, ABCC9, CXCR3, PRKACA, CHRM2, PTPN13, DYRK2, IRAK1, MAP3K7, HTR7, PRKD1, KAT2B, RPS6KA6, FLT3, RET, BCHE, JUN, CPA1, CTSH, GPR84, PREP, ADH1A, PTGER3, BCL2L1, MALT1, HDAC3, METAP2, LIPG, REN, RPS6KB2, LGALS8, TLR9, HRAS, PIK3C2G, TMIGD3, CSNK1G2, MAPK3, WEE1, STK10, HK1, CIT, ACE2, ACP1, SYK, LAP3, ROCK1, SLC9A1, GRM5, PIM3, CREBBP, ALDH1A1, SERPINA6, DNM2, NOTUM, TOP2A, CAMK2G, SLC2A1, HDAC5, KCNK9, FAP, MTOR, SMG1, HDAC1, SLC28A2, MSR1, GRK2, TLR4, NR1H4, PRKCG, FABP1, TBK1, SLC27A4, ACLY, RCE1, MMP1, IL2, SORD, TRPM8, GCK, PTGS2, MAP3K14, HSD17B2, C1R, FOLH1, STK17B, HEXA, SLC5A4, PARP10, GGH, NR3C2, MB, LIG1, P2RY11, EPHB1, YES1, NEK7, NUDT1, ALPL, SLC18A3, BRS3, C5AR1, MAG, CYP2B6, GLUL, ALDH5A1, SLC8A1, ADRA2B, CDA, PDPK1, DAO, CCNE2, SHBG, CDK5R1, MKNK1, PIK3CD, EP300, PRSS1, EPAS1, SCARB1, CAPN2, ESRRG, GRM3, GPR52, ADH7, GAA, MPEG1, RARG, ALB, NIM1K, LIMK1, FABP4, MCHR1, MLYCD, F2, PLA2G6, EGFR, ABCG2, F3, HSPA1A, SBK1, CA7, DNMT3B, PPP1CC, CTRB1, ENPEP, GCGR, FCER2, F9, ADRA1D, F10, NPY5R, TYR, PDE4B, TDP2, HSF1, TGFBR2, HDAC4, TACR3, RPA1, PTGDR, NAT1, SCD5, PNP, PDE7B, ELANE, PIM1, UTS2R, ALOX15, MTHFD2, TTL, BRD1, PDCD4, CYP2A6, KDM4E, MMP2, FDFT1, PTPRC, CYP1A2, ALDH2, SMO, MPI, SLC10A2, ADRA1A, CCR8, SLC29A1, KDM3A, CEL, PTGFR, PRKCQ, STAT3, CAPN1, FUT7, ASF1A, ACACA, CD38, UPP1, PTPN2, KCNE1, POLG, CASP9, PDE4C, DYRK3, NR4A1, POLL, CES2, SELP, FGR, GBA1, KCNN4, HSD11B1, RXRG, CYP3A4, TRPC6, ACE, NMUR2, AGTR1, POLH, TPMT, ADAM17, ADCY5, PLK1, KISS1R, TSPO, PAH, GSTA1, ADA, PYGM, CA14, BRD4, TYK2, CCNA2, BACE2, CBR1, NOX4, PDE4D, TAS2R31, NCSTN, CYP26A1, PRMT3, YWHAG, SPHK1, MEN1, GART, ADRB2, KMT5A, GLP1R, CPT1B, TACR2, DAPK3, HCRTR1, KDM4C, DHCR7, PTPN22, RNPEP, LIPC, AKT1, PFKFB3, CA13, SIRT1, NEU2, MAPK11, SHH, AKR1C2, BAD, EGLN1, DAPK2, RARB, WNT3A, ILK, DUSP3, SCD, CAMK2A, PHKG2, CA1, OPRM1, FNTA, CCR2, SELL, MMP14, PDGFRB, PGF, LGALS9, CTSS, NR1H2, LNPEP, CA6, DTYMK, PLK3, MAP3K20, PRKD2, TRPA1, HLCS, RPS6KA4, RASGRP3, FABP5, GABRA5, POLA1, LYN, ALOX12, CSNK2A2, GLB1, CACNA2D1, PSEN2, CTSD, KMT2A, IL1B, NR1H3, MAN2A1, PRF1, CDK3, TDP1, CASP6, CSNK1A1, NMBR, KDM4A, ADH1B, PGR, ADCY1, SNCA, IGFBP5, SLC22A12, CCND1, BRPF1, PDE9A, PDE1A, GPR35, FFAR1, ICMT, KCNN3, DRD3, POLM, PRKCB, F2R, PGGT1B, PTPN6, CDK9, NAMPT, XPO1, RORC, ACP3, PRMT1, SLK, TREH, P2RY1, PORCN, HPRT1, NEU4, PPP2CA, ADAMTS5, RPS6KA2, SCN9A, HTR2C, MC4R, GSTP1, GRIA4, HTR1A, CISD1, KCNN2, IGF1R, NPC1L1, CASP4, KAT5, MMP3, GPR119, MC1R, SLC16A3, MAPK10, SETD2, SPHK2, ADRA2C, PSMB1, ERBB4, CAD, SLC13A5, PLA2G2D, SLC37A4, KCNJ5, EPHA4, SREBF2, CETP, F11, PLA2G4C, JAK3, MTAP, HDAC8, PTPN7, CD81, PRKCA, OPRL1, CSF1R, PIM2, PI4KB, CASR, HTR2B, CA9, ACHE, SLC6A3, NEU3, AKR1C3, ADRB3, GPBAR1, TNF, CARM1, HCAR3, RXRB, TEK, BLK, FTO, BBOX1, GUSB, CXCR1, LHCGR, DBH, CDC25C, CTRC, HPGD, QDPR, BCAT2, NEK2, PRKCD, MANBA, KCNK2, BRD3, P2RX7, JAK2, DRD2, GSK3A, SLC28A3, CTSB, HSD17B3, FES, PLA2G4B, GPR39, LCK, EPHB3, PLA2G2A, BCL2, CYP2D6, KCNQ1, DRD4, TNKS, DRD1, MPG, EPHA1, MMP13, PTGER4, ADRB1, CCR3, CDC7, HSP90AB1, CTSG, EDNRA, CHRM3, ADORA1, CFD, PTGS1, VCP, KDM4D, PABPC1, SERPINE1, LGALS1, PHOSPHO1, HSD17B1, STS, SMYD2, ALOX5AP, CACNA1C, MKNK2, DPYD, LIPA, IDO1, SLC8B1, HDAC6, JAK1, AOC3, PARP2, PTGDR2, CLK1, APEX1, CNR2, CCNB2, ALK, PTK6, FGF2, KCNJ6, HPSE, HCRTR2, EPHX2, KCNK3, CCR5, AKR1C1, KDM6B, MYO3A, CA5A, HTR6, SLC18A2, JMJD1C, ADK, P2RX3, YARS1, AKR1B1, DNPH1, BRD2, SAE1, GDA, TRPC3, CHEK2, L3MBTL3, ADORA2A, CNR1, GC, HTR5A, PDE1C, PDE1B, S1PR1, CYP11B2, CDK7, GRK1, CMA1, PYGB, CCND3, SCN2A, CYP24A1, ALDH3A1, P4HTM, GSTM2, HAO1, PPOX, CDK4, NOS2, ADH4, F13A1, SQLE, SIGMAR1, PTGES, EGLN2, RORA, CYP1B1, GABRA2, KIF11, TNNI3K, SLC19A1, ITK, CXCL8, SLC6A13, KCNA5, PLA2G7, IMPDH2, HDAC10, DYRK1B, HIPK4, GABRR1, DNM1, GSK3B, MMP8, MET, MMP12, FEN1, AVPR2, ALPG, POLB, CYP2C9, HDAC7, GRB2, FYN, CYP11B1, AHCY, MELK, BCL2A1, DCTPP1, CCNB3, INMT, AHCYL1, KDM5C, TGM2, SLC6A9, KLKB1, NEK1, BRAF, CYP1A1, CCKBR, P2RY6, BRD9, FABP3, SLC6A2, PPARD, STK26, NFE2L2, EPHA5, HSD11B2, QPCT, SF3B3, MAP2K2, GLRA1, HTT, EPHA3, MCL1, GBA2, LTB4R, TDO2, POLK, ABL2, HIPK2, CSNK1G3, CPB2, MME, RPS6KB1, HMOX1, PIN1, CHRNA3
Column: 12672_2025_2619_MOESM1_ESM.xlsx-靶点汇总-AAK1

Paper: PMC12103411
